Paper: PMC10103953 (part 3 of 3)
Source: Rummagene, which extracts columns of genes from supplementary tables. Genes are given as human symbols even where the study used another organism, and not in the table's order.

Column: media-10.xlsx-fibroblasts_up-gene
Caption: to the responsive cluster 2 (Extended Data Fig. 5A, complete list in Supplementary Tables 8-**10**)  Supplementary Table 10: Comparison of upregulated and downregulated genes in resistant cell subpopulation cluster 19 compared to cluster 2Tab 1. Upregulated genes with tamoxifen treatment within cluster 19 compared to cluster 2Tab 2. Enriched Hallmark gene sets for upregulated genes within cluster 19 compared to cluster 2Tab 3. Enriched gene sets from curated breast cancer signatures for upregulated genes within cluster 19 compared to cluster 2Tab 4. Downregulated genes with tamoxifen treatment within cluster 19 compared to cluster 2Tab 5. Enriched Hallmark gene sets for downregulated genes within cluster 19 compared to cluster 2Tab 6. Enriched gene sets from curated breast cancer signatures for downregulated genes within cluster 19 compared to cluster 2Tab 7. Genes defining scTAM-resistance-C19
Genes (56): ATP5MC1, ATP5MG, AURKAIP1, C19orf53, CDK2AP2, CLIC1, COX5B, COX6B1, COX7A2, COX7C, EDF1, EIF4EBP1, ELOC, FTH1, GNG11, GUK1, H2AZ1, HSPA1A, HSPE1, IER3, MANF, MGST3, MIF, MRPL22, MT1E, MT1M, MT1X, MT2A, MYDGF, MYL12A, NDUFB7, NDUFC2, NDUFS5, NEDD8, NUPR1, OST4, PPP1R14B, PSMD8, RPL36AL, RPL39, RPS28, SDF2L1, SEC61G, SELENOK, SERF2, SERP1, SH3BGRL3, SNU13, SPCS2, SSBP1, SSR3, TCEAL9, TMSB4X, TRMT112, UQCR10, UQCRB

Column: media-10.xlsx-fibroblasts_down-gene
Genes (117): ABCA1, ABL2, ANKLE2, ANKRD12, APLP2, ARHGAP21, ARID4B, ARID5B, ARL4C, ASH1L, ATP13A3, BACH1, BCLAF1, BPTF, CCDC80, CCNL1, CD109, CHD1, CHMP4B, CLU, COL12A1, COL14A1, COL1A1, CYLD, DDX24, DDX3X, DDX5, DDX6, DST, ELL2, EMP1, EPC1, FAT1, FEM1C, FNBP4, FRMD6, FUS, GLS, GOLGA4, GOLGB1, GPATCH2L, HIVEP1, HNRNPAB, HNRNPU, HP1BP3, HSP90AB1, IL1R1, IL6ST, INHBA, INO80D, IPO7, KIAA1217, KIF1B, KLF6, KMT2A, LUC7L3, MACF1, MAFB, MAP4K4, MARCHF7, MT-ATP6, MT-ATP8, MT-CO1, MT-CO3, MT-CYB, MT-ND1, MT-ND2, MT-ND4, MT-ND4L, MT-ND5, NRIP1, NUCLEOLIN, NUFIP2, OSBPL8, PABPC1, PEAK1, PLCG2, PLK2, PNPLA8, POSTN, PPP1R10, PPP1R15A, PRP4K, PRRC2C, PSAP, RASSF8, RBM25, RBM39, REL, RIF1, RIOK3, RNF19A, RPS20, SACS, SETD2, SFRP2, SKIL, SLC4A7, SMC5, SPAG9, SPEN, SRRM2, SYNE1, TBX3, TP53BP2, TPM4, TPR, TRIP12, VMP1, WAC, WDR43, WWTR1, ZBTB21, ZFAND5, ZFC3H1, ZNF207, ZNF267

Column: media-10.xlsx-macrophages_up-gene
Genes (17): CKS2, GM2A, H2AZ1, JUND, LITAF, MT2A, NUPR1, RNF145, RPL36AL, RPS27, SAT1, SLC3A2, SLCO4A1, SQSTM1, TPT1, UBTD2, UGCG

Column: media-10.xlsx-macrophages_down-gene
Genes (41): ABCA1, ACTB, ACTG1, ACTR2, ADAR, AHNAK, ARPC2, ARRDC3, CAP1, CCL2, CSF1R, CYRIB, DUSP6, HIF1A, HLA-DRB5, IL1B, KCNN4, LACC1, LCP1, MAFB, MERTK, MT-ATP6, MT-ATP8, MT-CO1, MT-CO3, MT-ND1, MT-ND2, MT-ND4, MT-ND4L, MT-ND6, MYO5A, PFN1, RBM3, RHOA, RPS20, SERPINB1, SH3BGRL3, SPI1, SRGN, TGM2, TLR2

Column: media-3.xlsx-up-gene
Caption: Supplementary Table 3: Comparison of tamoxifen-treated and control-treated luminal progenitor cells (LEp_prog) from normal samplesTab 1. Upregulated genes with tamoxifen treatment within LEp_progTab 2. Enriched Hallmark gene sets for upregulated genes within LEp_progTab 3. Enriched gene sets from curated breast cancer signatures for upregulated genes within LEp_progTab 4. Downregulated genes with tamoxifen treatment within LEp_progTab 5. Enriched Hallmark gene sets for downregulated genes within LEp_progTab 6. Enriched gene sets from curated breast cancer signatures for downregulated genes within LEp_prog
Genes (276): ABL2, ADAMTS1, ADAMTS9, AFF4, AKIRIN2, ANGPT2, ANKRD10, ANXA5, ARHGEF2, ARID4B, ARID5B, ARL13B, ARL5B, ARL8B, ASAP1, ATF3, ATP13A3, ATP1B3, BAG3, BAZ1A, BHLHE40, BRD2, BTG1, C11orf96, C2CD4B, CAV1, CCDC186, CCDC59, CCNL1, CDKN1A, CEBPB, CHD1, CHD2, CHIC2, CHMP1B, CLEC2B, CLK1, CLMP, CNBP, CNRIP1, COL4A1, CPNE8, CREB5, CREBRF, CREM, CSRNP1, CSRP2, CTNNAL1, CTSL, CWC25, CXCL1, CXCL2, CXCL3, CXCL8, CYLD, DAB2, DDIT3, DDIT4, DDX21, DDX5, DENND4A, DHX36, DNAJA1, DNAJB1, DNAJB4, DNAJB9, DNTTIP2, DUSP5, EDNRB, EFNB2, EGR1, EIF2AK3, EIF4A2, EIF5, EPAS1, EPC1, ERO1B, ETF1, ETS1, ETS2, ETV3, FGF2, FGFR1, FNDC3A, FOS, FOSB, FTL, G0S2, GABARAPL1, GADD45A, GADD45B, GADD45G, GEM, GNG11, GNL3, GPBP1, H1-4, H4C3, HBEGF, HBP1, HES1, HIVEP1, HIVEP2, HLA-E, HMOX1, HNRNPC, HNRNPH1, HNRNPH3, HSP90B1, HSPA13, HSPA1A, HSPA1B, HSPA5, HSPA9, HSPH1, ICAM1, ID3, IDI1, IER5, IFI16, IFI27, IFRD1, IGFBP7, IL1R1, IL6, INHBA, INO80D, INSIG1, IRAK2, IRF1, ITPRIP, JMJD1C, JMY, JUN, JUNB, KBTBD2, KDM6B, KLF10, KLF4, KLF9, KMT2E, LGALS1, LGMN, LIF, LIMS1, LMO4, MAFG, MAP1LC3B, MAP2K3, MCL1, MEDAG, MMP3, MT1E, MT1G, MT1M, MT1X, MT2A, MTHFD2, MYC, NAMPT, NASP, NAV2, NDRG1, NFAT5, NFE2L2, NFIL3, NFKB1, NFKBIA, NFKBIZ, NIBAN1, NOP58, NR3C1, NR4A1, NR4A2, NSRP1, NUCLEOLIN, ODC1, OSER1, PABPC1, PCF11, PDE4B, PGM3, PIM1, PLIN2, PNN, PNPLA8, PNRC1, POM121, PPP1R10, PPP1R15A, PPP1R15B, PPP1R18, PRNP, PRPF38B, PRRX1, PTGS2, PXDC1, RAB21, RAB5A, RASSF8, RB1CC1, RBBP6, RBM39, REL, RND3, RPL13A, RPL23, RPS20, RSF1, RSRC2, RYBP, SCML1, SDCBP, SDE2, SEC24A, SELENOK, SENP6, SERPINE1, SERPINE2, SERTAD1, SESN2, SETD5, SFPQ, SKIL, SLC30A1, SLC39A14, SLC43A3, SNX9, SOCS3, SOD2, SON, SPAG9, SPARC, SPRY2, SQSTM1, SRGAP1, SRGN, SRRM2, SRSF7, TAF1D, TAF7, TASOR2, TBC1D15, TCEAL9, TFPI2, TIMP3, TIPARP, TNFAIP3, TNFAIP6, TOP1, TOPORS, TP53BP2, TRA2A, TRA2B, TRIB1, TSPYL2, TXLNG, TXNRD1, UBL3, USP12, USP36, VEGFA, VIM, WAC, WSB1, WTAP, YME1L1, YTHDC1, ZBTB10, ZBTB21, ZBTB43, ZEB1, ZEB2, ZFP36, ZNF267, ZNF800

Column: media-3.xlsx-down-gene
Genes (536): ABRACL, ACP1, ACTB, ACTG1, ACTN1, ACTN4, ADAM9, ADIRF, ADRM1, AGTRAP, AHNAK, ANAPC11, ANKRD30A, ANTKMT, ANXA1, ANXA11, ANXA2, ANXA3, AP2M1, AP2S1, APRT, AREG, ARHGDIA, ARL6IP4, ARL6IP5, ARPC1A, ARPC2, ARPC3, ARPC4, ASPH, ATOX1, ATP1B1, ATP5F1C, ATP5F1D, ATP5F1E, ATP5IF1, ATP5MC1, ATP5MC2, ATP5MC3, ATP5ME, ATP5MF, ATP5MG, ATP5MJ, ATP5MK, ATP5PF, ATP6V0B, ATP6V0E1, ATP6V1F, ATP6V1G1, AURKAIP1, AZGP1, BAMBI, BCAP29, BCAP31, BLVRB, BRI3, BRK1, BSG, BZW1, C19orf53, C1QBP, CA2, CALM1, CALM2, CAP1, CAPN1, CAPN2, CAPZB, CARHSP1, CAST, CAVIN3, CBR4, CBX3, CCK, CCN1, CCND1, CCT3, CCT5, CCT7, CD151, CD24, CD320, CD46, CD47, CD59, CD81, CD9, CDC42, CDCP1, CDH1, CENPX, CFL1, CHCHD1, CHMP2A, CIAO2B, CIB1, CLDN4, CLDN7, CLIC1, CLTB, COPE, COTL1, COX17, COX4I1, COX5A, COX5B, COX6A1, COX6B1, COX6C, COX7A2, COX7C, COX8A, COXFA4, COXFA4L3, CRABP2, CRYBG1, CSRP1, CST3, CTSB, CTSD, CTTN, CUTA, CYB5A, CYBA, DAD1, DBI, DCTPP1, DHRS7, DNAJC15, DRAP1, DSC2, DSG2, DSP, DST, DSTN, DUSP23, DUSP4, DYNC1H1, DYNLL1, DYNLRB1, DYNLT1, EBPL, ECHS1, EDF1, EEF1D, EIF3G, EIF3K, EIF4EBP1, EIF6, ELF3, ELOB, EMC6, ENO1, EPCAM, EPPK1, ERO1A, ERP29, ESD, EZR, FAM174C, FHL2, FIS1, FKBP1A, FLNA, FOXA1, FSTL3, FXYD3, FXYD5, GABRP, GADD45GIP1, GAPDH, GATA3, GCSH, GIPC1, GLRX3, GNAS, GNG5, GOLM1, GPX4, GSTP1, GTF2H5, GTF3C6, GUK1, H1-0, H1-10, H2AJ, HEBP2, HES4, HIGD1A, HINT1, HLA-B, HLA-C, HMGA1, HMGN1, HMGN3, HNRNPDL, HRAS, HSBP1, HSBP1L1, HSPA8, HSPB1, IDH2, IER5L, IFITM2, IFITM3, IQGAP1, IRS1, ISG20, ITGA2, ITGB6, ITM2B, JPT1, JTB, JUND, JUP, KCNMA1, KDELR1, KLK10, KRT10, KRT15, KRT18, KRT19, KRT7, KRT8, LAMB3, LAMTOR1, LAMTOR4, LAMTOR5, LCN2, LDHA, LEPROT, LGALS3, LMNA, LRRC75A, LSM2, LSM3, LSM4, LSM5, LSM7, LTF, LYPD3, LYPLA1, MACF1, MAL2, MALL, MAP2K2, MARCKSL1, MDH2, METRN, METTL26, METTL5, MGAT4B, MGLL, MGP, MGST1, MGST3, MICOS13, MIF, MLPH, MMP7, MPHOSPH6, MRPL12, MRPL13, MRPL14, MRPL20, MRPL27, MRPL3, MRPL41, MRPL51, MRPL57, MRPS15, MRPS21, MRPS34, MT-ND4L, MT-ND6, MUC1, MUCL1, MYH9, MYL12A, MYL12B, MYL6, MYO1B, MYOF, MZT2B, NAA20, NDFIP1, NDUFAB1, NDUFB10, NDUFB11, NDUFB2, NDUFB7, NDUFB8, NDUFB9, NDUFC1, NDUFC2, NDUFS5, NDUFS6, NDUFS8, NDUFV2, NEDD8, NHP2, NIBAN2, NME1, NME3, NOL7, NOP10, NQO1, NUDC, NUTF2, OCIAD2, OST4, PA2G4, PAFAH1B3, PARK7, PDAP1, PDCD5, PDCD6, PDIA6, PDLIM5, PEBP1, PERP, PFN1, PGAM1, PGK1, PGLS, PHB1, PKM, PLEC, PLIN3, PLOD2, PLPP2, PMEPA1, PMP22, PODXL, POLR2K, POLR2L, PPA1, PPDPF, PPIA, PPP1R14B, PRDX1, PRDX2, PRDX3, PRDX4, PRDX5, PRDX6, PRELID1, PRR13, PRSS23, PSMA1, PSMA4, PSMA7, PSMB1, PSMB2, PSMB3, PSMB5, PSMB6, PSMB7, PSMB8, PSMC5, PSMD13, PSMD8, PSME2, PTGR1, PTMS, PTP4A2, PTTG1IP, RAB10, RAB11A, RAB11FIP1, RAB13, RAB32, RABAC1, RAC1, RANBP1, RARRES1, RBM47, RBM8A, RBP1, RBX1, REEP5, RER1, RHOA, RHOC, RIN2, RNF213, RNF7, RNH1, RPL14, RPL18A, RPL22, RPL28, RPL29, RPL3, RPL36, RPS19BP1, RPS26, RPS27L, RPS4X, RTRAF, S100A10, S100A11, S100A13, S100A14, S100A16, S100A4, S100A6, S100A9, SAT1, SCAND1, SCCPDH, SCGB3A1, SDC4, SELENOM, SELENOT, SELENOW, SEM1, SERF2, SERINC2, SERPINB1, SERPINB4, SF3B5, SF3B6, SFN, SFT2D1, SH3BGRL3, SKP1, SLC25A3, SLC39A10, SLC39A6, SLPI, SLX9, SMIM14, SMS, SNRPD1, SNRPD2, SNRPD3, SNX3, SPCS1, SPINT1, SPINT2, SQOR, SRI, SRP14, SRP9, SSBP1, SSNA1, SSR4, STC2, STEAP4, STOML2, STUB1, SUMO1, SUMO2, SYPL1, SYTL2, TACSTD2, TALDO1, TAPBP, TBCB, TBL1XR1, TBX3, TC2N, TCIM, TFAP2A, TGM2, TIMM13, TIMM8B, TKT, TM4SF1, TMA7, TMBIM4, TMBIM6, TMCO1, TMEM141, TMEM147, TMEM14B, TMEM14C, TMEM160, TMEM179B, TMEM208, TMEM50A, TMEM59, TMOD3, TMSB10, TMSB4X, TNFRSF11B, TNFRSF12A, TNFSF10, TPI1, TPM1, TPM4, TRAPPC1, TRAPPC3, TRMT112, TSFM, TSPAN15, TSPO, TUBA1A, TUBA1B, TUBA1C, TUBA4A, TUBB, TUBB4B, TUFM, TXNDC17, TXNL4A, TYMP, UBE2E3, UBE2L3, UBE2M, UBL5, UGDH, UQCR10, UQCR11, UQCRB, UQCRFS1, UQCRQ, USP53, VAMP8, VASP, VDAC1, VDAC2, VDAC3, VPS25, VPS28, VPS29, VWA1, WDR1, WDR83OS, WFDC2, WWC1, YWHAB, YWHAH, YWHAQ, ZNHIT1

Column: media-9.xlsx-up-gene
Caption: (A) Heatmaps showing differentially expressed genes between resistant clusters (3,12, 1**9**)  Supplementary Table 9: Comparison of upregulated and downregulated genes in resistant cell subpopulation cluster 12 compared to cluster 2Tab 1. Upregulated genes with tamoxifen treatment within cluster 12 compared to cluster 2Tab 2. Enriched Hallmark gene sets for upregulated genes within cluster 12 compared to cluster 2Tab 3. Enriched gene sets from curated breast cancer signatures for upregulated genes within cluster 12 compared to cluster 2Tab 4. Downregulated genes with tamoxifen treatment within cluster 12 compared to cluster 2Tab 5. Enriched Hallmark gene sets for downregulated genes within cluster 12 compared to cluster 2Tab 6. Enriched gene sets from curated breast cancer signatures for downregulated genes within cluster 12 compared to cluster 2Tab 7. Genes defining scTAM-resistance-C12
Genes (417): ACTB, ACTG1, ACTN1, ALDH1A3, ALYREF, ANAPC11, ANLN, ANP32B, ANP32E, AP2S1, APRT, AQP3, ARF6, ARHGDIB, ARL6IP1, ARPC2, ARPC3, ASPM, ATAD2, ATOX1, ATP1B1, ATP5F1A, ATP5F1C, ATP5F1E, ATP5IF1, ATP5MC3, ATP5MJ, AURKA, AZGP1, B2M, BANF1, BARD1, BASP1, BCL3, BIRC5, BRCA1, BTF3, BTG3, C12orf75, C19orf53, C1QBP, CACYBP, CALM1, CAP1, CARHSP1, CBX3, CCDC43, CCL2, CCN1, CCNA2, CCNB1, CCNB2, CCND1, CCT2, CCT6A, CD24, CD59, CD74, CD9, CDC20, CDC25B, CDC42EP4, CDCA4, CDCA8, CDK1, CDKN3, CEACAM6, CEMIP, CENPA, CENPE, CENPF, CENPH, CENPK, CENPM, CENPU, CENPW, CENPX, CEP55, CFL1, CHD4, CHD7, CHEK1, CKAP2, CKAP5, CKLF, CKS1B, CKS2, CLSPN, CLU, COX4I1, COX5A, COX6A1, COX6B1, COX7A2, COXFA4, COXFA4L3, CRIP1, CSE1L, CSTB, CTSL, CYP1B1, DBI, DHX9, DIAPH3, DMKN, DNAJC15, DNMT1, DSP, DTYMK, DUT, DYNC2I2, DYNLL1, E2F1, ECT2, EFHD1, EGLN3, EGR1, ELOB, EMP2, ENAH, ENO1, EPPK1, ERH, FABP5, FANCI, FKBP4, FLNA, FUT8, FXYD3, FXYD5, GAL, GALK1, GALNT6, GAPDH, GATA3, GEMIN6, GGCT, GGCX, GIT1, GLRX, GLUL, GMNN, GPATCH4, GSTO1, GSTP1, GTF2A2, GTSE1, H2AZ1, H2AZ2, H3-3A, H4C3, HDAC2, HELLS, HIF1A, HIGD1A, HINT1, HMGB1, HMGB2, HMGB3, HMGN2, HMMR, HNRNPA2B1, HNRNPM, HPF1, HSBP1, HSBP1L1, HSP90AA1, HSPA8, HSPE1, ID1, IFITM1, IFITM2, IFITM3, IGFBP4, IL24, IQGAP3, ITGA2, ITGAE, JPT1, KIF11, KIF20B, KIF23, KIF2C, KIF4A, KIFC1, KLF10, KNL1, KPNA2, KRT18, KRT19, KRT7, KRT8, KRT81, LAPTM4B, LDHA, LDHB, LEPROTL1, LRR1, LSM2, LSM3, LSM5, LY6E, MACC1, MACROH2A1, MAD2L1, MALSU1, MAP1B, MAPRE2, MCM3, MCM4, MDK, MGST2, MICOS10, MIF, MIS18A, MKI67, MRPL12, MRPL16, MRPL20, MRPL27, MRPL51, MRPS18C, MUC1, MXRA7, MYBL2, MYL6, MYOF, MZT2A, MZT2B, NASP, NCAPH, NDUFA3, NDUFAF8, NDUFB1, NDUFB10, NDUFB11, NDUFB3, NDUFB9, NDUFC2, NDUFS5, NDUFS6, NDUFV2, NECTIN2, NEDD8, NEK2, NENF, NET1, NMB, NME1, NTHL1, NUCKS1, NUDT1, NUF2, NUSAP1, ODC1, ORC6, P3H4, PA2G4, PBK, PBX1, PCLAF, PCNA, PDCD5, PDLIM5, PEBP1, PFN1, PGAM1, PHF19, PHLDA1, PKIB, PKM, PKMYT1, PLAT, PLAU, PLAUR, PLK1, PLOD2, PLSCR1, POLR2H, POLR2L, POMP, PPIA, PPP1CA, PRC1, PRDX1, PRPSAP1, PRSS3, PSMA2, PSMA4, PSMA7, PSMB1, PSMB3, PSMB7, PSMB8, PSMD1, PTMA, PTTG1, RAB13, RACGAP1, RAD51AP1, RAN, RANBP1, RBM8A, RBMS1, RFC3, RHOC, RNASEH2C, RPA3, RPL23A, RPL39L, RPL7, RPS26, RPS7, RPSA, RRM1, RRM2, RSRC1, S100A11, S100A13, S100A16, S100A2, S100A6, S100A9, SACK1D, SAP30, SDCBP, SET, SFPQ, SGO1, SGO2, SH3RF1, SHCBP1, SIVA1, SKA2, SKP1, SLC12A2, SLC16A6, SLC25A5, SLC40A1, SLC7A2, SLCO3A1, SMARCA4, SMC2, SMC4, SNRPB, SNRPD1, SNRPD2, SNRPE, SNRPF, SOCS3, SPC25, SRSF2, SRSF3, SRSF7, SSBP1, SSH2, STC1, STIP1, STK39, STMN1, SUB1, SUMO2, TACSTD2, TCIM, TCOF1, TEAD1, TEAD2, TFDP1, TFF1, TGFB2, THBS1, TIMCC, TIMM8B, TK1, TM4SF1, TMEM106C, TMEM158, TMEM160, TMEM54, TMEM9, TMPO, TNFAIP2, TOB1, TOP2A, TPI1, TPM4, TPRN, TPX2, TRIB2, TROAP, TSPAN15, TUBA1B, TUBB, TUBB4B, TUBG1, TXN, TYMS, UBAC1, UBE2C, UBE2S, UBE2T, UQCRQ, USP22, VIM, VPS29, VRK1, VWA1, WBP11, WFDC2, XBP1, XPO1, XRCC5, YEATS4, YWHAB, ZFP36L1, ZNF703, ZWINT

Column: media-9.xlsx-down-gene
Genes (177): AAK1, ACADSB, AGR2, AHI1, AKTIP, ALKBH7, ANKRD30A, ARF1, ARF4, ARFGAP3, ARFIP2, ARHGEF38, ARID5A, ARL1, ARL8B, ARMCX3, ASNS, ATF3, ATF4, ATXN1, BBC3, BEX2, BICDL2, BNIP3L, BTG1, CALCOCO2, CALR, CALU, CCPG1, CDK2AP2, CEBPG, CEP57, CHPF, COPE, CRELD2, DAPK3, DDIT3, DDIT4, DDX10, DDX21, DHPS, DNAJB9, DNAJC12, DNAJC3, DST, EIF1, EPRS1, ERLEC1, ERP29, ERP44, EXPH5, FAM110B, FAM177A1, FKBP11, FKBP14, GABARAPL1, GCLM, GEM, GFPT1, GMPPB, GNL3, GOLGA2, GOLGB1, GOT1, GPT2, GTF2F2, H2AC25, H2BC15, HERPUD1, HM13, HMGCR, HMGCS1, HMOX1, HOMER2, HOOK2, HSP90B1, HSPA13, HSPA5, IARS1, IDI1, JMJD1C, JUND, KDELR2, LMAN1, LRRC59, LZTFL1, MANF, MAP1LC3B, MIA2, MOK, MT-ATP8, MT-ND4L, MT-ND5, MT1E, MT1F, MT1G, MTHFD2, N4BP2L2, NANS, NARS1, NIBAN1, NOP53, NRBF2, NUCB2, NUPR1, OSBP, OSER1, OSTC, P4HB, PDIA3, PDIA5, PDIA6, PGM3, PGRMC2, PHGDH, PIERCE1, PJA2, PLCG2, PMAIP1, PMM2, PNPLA8, PNRC1, PPIB, PSAP, RAB18, RAB9A, RB1CC1, RHOQ, RIPK2, RPL3, RRBP1, RSL24D1, RSRP1, SC5D, SCFD1, SDF2L1, SEC31A, SEC61G, SELENOK, SELENOS, SEPHS2, SERP1, SESN2, SF3B5, SIRAL2, SLC38A2, SLC39A7, SLC3A2, SLC7A11, SLC9D1, SPCS2, SQLE, SQSTM1, SRPRA, SSR1, SSR2, SSR3, STX5, TAF1D, TAX1BP1, TCEA1, TCP11L2, TFDP2, TMED5, TMED9, TMEM258, TMF1, TPPP3, TRAM1, TRIB3, TUBA4A, TXNRD1, UBC, UNC5B, VAV3, VEGFA, ZNF91

Column: media-9.xlsx-cluster_19_resistance_signature-Cluster_19_tamoxifen_resistance_signature_scTAM-resistance-C19
Genes (260): ACTB, ALDH1A3, ALYREF, ANLN, ANP32E, AQP3, ARHGDIB, ARL6IP1, ASPM, ATAD2, ATP5IF1, ATP5MC3, AURKA, B2M, BARD1, BASP1, BCL3, BIRC5, BRCA1, BTF3, BTG3, C12orf75, CACYBP, CARHSP1, CBX3, CCL2, CCN1, CCNA2, CCNB1, CCNB2, CCND1, CCT6A, CD24, CD74, CDC20, CDC25B, CDC42EP4, CDCA4, CDCA8, CDK1, CDKN3, CEACAM6, CEMIP, CENPA, CENPE, CENPF, CENPH, CENPK, CENPM, CENPU, CENPW, CEP55, CFL1, CHD7, CHEK1, CKAP2, CKAP5, CKLF, CKS2, CLSPN, CLU, COXFA4, COXFA4L3, CSE1L, CTSL, DBI, DIAPH3, DTYMK, DUT, DYNLL1, E2F1, ECT2, EGLN3, EGR1, ELOB, EMP2, EPPK1, FABP5, FANCI, FLNA, FXYD3, FXYD5, GAL, GALK1, GALNT6, GAPDH, GATA3, GGCT, GIT1, GMNN, GSTP1, GTF2A2, GTSE1, H2AZ1, H3-3A, H4C3, HELLS, HIF1A, HIGD1A, HMGB1, HMGB2, HMGB3, HMGN2, HMMR, HNRNPA2B1, HSBP1, HSP90AA1, ID1, IFITM1, IFITM2, IFITM3, IL24, IQGAP3, ITGA2, JPT1, KIF11, KIF20B, KIF23, KIF2C, KIF4A, KIFC1, KNL1, KPNA2, KRT18, KRT19, KRT7, KRT8, KRT81, LDHA, LDHB, LRR1, LSM5, LY6E, MACC1, MAD2L1, MAP1B, MAPRE2, MCM3, MDK, MICOS10, MIF, MIS18A, MKI67, MRPL20, MUC1, MXRA7, MYBL2, MYL6, NCAPH, NDUFB1, NDUFB10, NDUFB9, NDUFC2, NDUFS6, NEK2, NET1, NMB, NTHL1, NUCKS1, NUDT1, NUF2, NUSAP1, ODC1, ORC6, P3H4, PBK, PCLAF, PFN1, PHF19, PHLDA1, PKIB, PKM, PKMYT1, PLAT, PLAU, PLAUR, PLK1, PLOD2, PLSCR1, POLR2L, POMP, PPIA, PRC1, PRPSAP1, PRSS3, PSMA7, PSMB3, PTTG1, RACGAP1, RAD51AP1, RAN, RANBP1, RFC3, RHOC, RNASEH2C, RPA3, RPL23A, RPL39L, RPS26, RPSA, RRM1, RRM2, S100A11, S100A13, S100A2, S100A9, SACK1D, SAP30, SGO1, SGO2, SH3RF1, SHCBP1, SKA2, SLC12A2, SLC16A6, SLC7A2, SLCO3A1, SMC2, SMC4, SNRPD1, SNRPE, SNRPF, SOCS3, SPC25, SRSF2, SRSF3, STC1, STK39, STMN1, SUB1, SUMO2, TACSTD2, TCIM, TCOF1, TEAD1, TEAD2, TGFB2, TK1, TMEM158, TMPO, TOP2A, TPI1, TPRN, TPX2, TROAP, TUBA1B, TUBB, TUBG1, TXN, TYMS, UBE2C, UBE2S, UBE2T, UQCRQ, VRK1, VWA1, WFDC2, XBP1, ZNF703, ZWINT
